Gene lists read by software from the paper's tables and supplementary files (Rummagene). Names were converted to human gene symbols, whatever the organism studied; row order is not kept.

Genes (10): CCDC136, CEP41, DNAI4, FAM90A1, FAM90A7, GLIPR2, LOXL4, NTSR1, SVOP, VANGL2
Column: v1.xml-Table_2-Gene

Paper: PMC6553478
